Source: Rummagene, which extracts columns of genes from supplementary tables. Genes are given as human symbols even where the study used another organism, and not in the table's order.

Genes (26): BRD7, CDH1, CSNK1A1, CSNK2B, FBXW7, FST, FZD7, HES1, ID1, IFT52, IL20RA, IL6R, IL9R, LEF1, LEPR, PKD2, PORCN, RAC1, RBPJ, RBPJL, RBX1, RUNX2, SAP18, SOCS6, STAT3, TBL1XR1
Column: 1471-2164-11-526.nxml--Gene_symbols
Caption: gene and protein expression of FRZB1 in LEC compared to other regions (Figure 4A, **5**)  Stem cell signaling pathway genes in OS epithelial regionsLEF1CDH1BRD7CSNK1A1TBL1XR1FZD7PORCNRAC1CSNK2BRBX1RBPJLHES1RBPJFBXW7SOCS6LEPRIL9RIL6RSTAT3PKD2IL20RAID1FSTRUNX2IFT52SAP18

Paper: PMC2997017
